Gene lists read by software from the paper's tables and supplementary files (Rummagene). Names were converted to human gene symbols, whatever the organism studied; row order is not kept.

Genes (588): A1BG, A2M, ABHD14B, ACSBG2, ACTA2, ACTB, ACTBL2, ACYP2, ADAM11, ADAM22, ADAM29, ADAMTS1, ADAMTS4, ADGRB2, ADGRB3, ADGRL1, ADGRL3, ADIPOQ, AEBP1, AFM, AGA, AGRN, AGT, AHSG, ALB, ALCAM, ALDOA, ALDOC, AMBP, ANG, APCS, APLP1, APLP2, APOA1, APOA2, APOA4, APOB, APOC1, APOC2, APOC3, APOD, APOE, APOH, APOL1, APOM, APP, ARPC4-TTLL3, ART3, ASAH1, ATP1B1, ATP6AP1, ATRN, AXL, AZGP1, B2M, B3GALNT1, B3GNT2, B3GNT9, B4GALT1, B4GAT1, BASP1, BCAN, BGN, BPNT2, BTD, C16orf89, C1QA, C1QB, C1QC, C1QTNF5, C1R, C1RL, C1S, C2, C3, C4A, C4B, C4BPA, C5, C6, C7, C8A, C8B, C8G, C9, CA1, CACHD1, CACNA2D1, CADM1, CADM2, CADM3, CADM4, CALB1, CALR, CALY, CAMK2A, CANT1, CARTPT, CASP14, CAT, CBLN1, CBR1, CCDC93, CCHCR1, CCL14, CCN3, CCP110, CD109, CD14, CD163, CD44, CD99, CD99L2, CDH13, CDH15, CDH2, CDH4, CDH6, CELSR2, CETP, CFD, CFH, CFHR1, CFI, CFL1, CGREF1, CHGA, CHGB, CHI3L1, CHI3L2, CHIT1, CHL1, CHST10, CHST15, CLCNKB, CLEC11A, CLEC3B, CLN5, CLSTN1, CLSTN3, CLU, CNDP1, CNTFR, CNTN1, CNTN2, CNTNAP2, CNTNAP4, COCH, COL15A1, COL18A1, COL1A1, COL1A2, COL3A1, COL6A1, COL6A3, COLEC12, COMP, COTL1, CP, CPB2, CPE, CPN2, CPQ, CPVL, CRP, CRTAC1, CSF1, CSF1R, CSPG4, CSPG5, CST3, CST6, CSTB, CTBS, CTSA, CTSB, CTSC, CTSD, CTSF, CTSH, CTSL, CTSS, CTSZ, CUTA, CXCL16, CYCS, DAG1, DBI, DCC, DCN, DDR1, DKK3, DNER, DPP6, DPP7, DSC1, DSC2, ECM1, ECM2, ECRG4, EFCAB14, EFEMP1, EFNA1, ENDOD1, ENO1, ENO2, ENPP2, ENPP4, EPDR1, EPHA4, ERN1, EXTL2, F10, F12, F2, F5, F9, FAM3C, FAT2, FBLN1, FBLN5, FBLN7, FCGBP, FCGR2A, FCGR3A, FETUB, FGA, FGB, FGFR2, FGG, FMOD, FN1, FRRS1L, FRZB, FSTL1, FSTL4, FTL, FUCA1, FUCA2, FXYD6, GAA, GALNS, GALNT2, GANAB, GAP43, GAPDH, GC, GDA, GDI2, GGH, GLDN, GLOD4, GM2A, GNPTG, GOLIM4, GOLM1, GOT1, GPC1, GPLD1, GPR37, GPR37L1, GPX3, GRIA4, GSN, GSTO1, GSTP1, H2BC12, H4C1, HBA1, HBB, HBD, HBG2, HEXA, HEXB, HGFAC, HP, HPR, HPX, HRG, HS6ST3, HSP90B1, HSPA13, HSPA5, HSPA8, HSPG2, HTRA1, HYAL1, HYOU1, ICAM5, ICOSLG, IDS, IGF2, IGFALS, IGFBP2, IGFBP5, IGFBP6, IGFBP7, IGLL5, IGSF21, IGSF8, IL31RA, IL6ST, ISLR, ISLR2, ITIH1, ITIH2, ITIH3, ITIH4, ITIH5, ITM2B, ITPR2, JCHAIN, KHSRP, KIAA1549L, KLK6, KLKB1, KNG1, KRT1, KRT10, KRT14, KRT2, KRT6A, KRT77, KRT9, L1CAM, LAMA2, LAMB2, LAMC1, LAMP1, LAMP2, LBP, LCAT, LCP1, LDHA, LDHB, LGALS1, LGALS3BP, LIAS, LMAN2, LRG1, LRP1, LRRC4B, LSAMP, LTBP2, LTF, LUM, LY6H, LYVE1, LYZ, MAG, MAN1A1, MAN1C1, MAN2A2, MAN2B2, MANBA, MARCKS, MASP1, MATN2, MCAM, MDH1, MEGF8, MFAP4, MGAT1, MGP, MIA, MIF, MINPP1, MMP2, MMRN2, MOG, MRC1, MST1, MT3, MYH11, NAGLU, NBL1, NCAM1, NCAM2, NCAN, NDRG2, NECTIN1, NEGR1, NELL2, NEO1, NFASC, NID1, NID2, NOMO1, NPC2, NPDC1, NPPC, NPTX1, NPTX2, NPTXR, NPY, NRCAM, NRN1, NRP1, NRXN2, NRXN3, NSF, NTM, NTNG1, NTRK2, NUCB1, OAF, OGN, OLFM1, OLFML3, OMD, OMG, OPCML, ORM1, ORM2, PAM, PAPLN, PCDH1, PCDH17, PCDH7, PCDHAC2, PCOLCE, PCSK1, PCSK1N, PDGFA, PDGFB, PDIA3, PEBP1, PEBP4, PENK, PEPD, PFN1, PGAM1, PGK1, PGLYRP2, PI16, PIK3IP1, PKM, PLD3, PLD4, PLG, PLOD1, PLTP, PLXDC2, PLXNB1, PLXNB2, PODXL2, POMGNT1, PON1, PPIA, PPIB, PPIC, PPT1, PRCP, PRDX1, PRDX2, PRDX6, PRELP, PRKCSH, PRNP, PROC, PROCR, PROS1, PROZ, PSAP, PTGDS, PTPRD, PTPRF, PTPRG, PTPRK, PTPRN2, PTPRS, PTPRZ1, PVALB, QDPR, QPCT, QSOX1, QSOX2, RARRES2, RBP4, RELN, RGMA, RGMB, RNASE1, RNASE4, RNASE6, RNASET2, ROBO1, RP1, RTN4R, RTN4RL2, S100B, SAA4, SCG2, SCG3, SCG5, SCRG1, SDF4, SEC23IP, SELENBP1, SELENOM, SELENOP, SELL, SEMA3G, SEMA7A, SERPINA1, SERPINA10, SERPINA3, SERPINA4, SERPINA5, SERPINA6, SERPINA7, SERPINC1, SERPIND1, SERPINF1, SERPINF2, SERPING1, SERPINI1, SEZ6, SEZ6L, SEZ6L2, SHBG, SHISA6, SIAE, SIRPA, SKP1, SLC39A10, SLC3A2, SLITRK1, SLITRK3, SLITRK4, SLITRK5, SOD1, SOD2, SOD3, SORCS3, SORT1, SPARC, SPARCL1, SPINT2, SPOCK1, SPOCK2, SPOCK3, SPON1, SPP1, ST6GALNAC1, SULF2, SUSD5, SYNE3, SYT2, TAC1, TAGLN, TALDO1, TCN2, TF, TGFBI, TGFBR3, THBS2, THY1, TIMP1, TIMP2, TMEM132A, TNFRSF21, TNR, TNXB, TPI1, TPP1, TPP2, TPT1, TREM2, TTR, TUBA1B, TWSG1, TXN, UBC, VASN, VCAM1, VCAN, VGF, VIM, VIP, VSIG4, VSTM2A, VSTM2B, VTN, WFIKKN2, YWHAE, YWHAZ, ZNF511-PRAP1
Column: 12987_2022_405_MOESM2_ESM.docx-0-Gene_name
Caption: tap test or insertion of EVD. Mass spectrometry-based proteomic analysis of these samples identified 1**2**  Additional file 2. Complete list of proteins detected in lumbar and ventricular CSF samples from iNPH patients quantified with mass spectrometry and divided into ‘higher lumbar’, ‘higher ventricular’, ‘similar’ and ‘unclear’

Paper: PMC9863210
